Source: Rummagene, which extracts columns of genes from supplementary tables. Genes are given as human symbols even where the study used another organism, and not in the table's order.

Genes (6): CD33 SDC1 TNFRSF8 TNFRSF17 CD22 IL3RA
Column: 13045_2017_Article_535.nxml--Target_Antigen
Caption: can enhance immune responses of effector T cells [46]. Inducible co-stimulatory signal (ICOS), 4-1BB (CD1**3**)  Clinical trials of CAR-T cells targeting non-CD19 antigens in ChinaCD20CD22CD30CD33BCMACD123CD138CD138/BCMALewis-Y

Paper: PMC5651613
